Paper: PMC5137021
Source: Rummagene, which extracts columns of genes from supplementary tables. Genes are given as human symbols even where the study used another organism, and not in the table's order.

Column: srep38397.nxml--RBP
Caption: identify those RNAs and RBPs from our LIM1863 EV datasets that could potentially interact. **Table 3**  RNA binding proteins identified in this study and their RNA binding partnersmRNAbSFRS1eIF4AIIIUPF1PTBhnRNPCU2AF65TAF15
Genes (6): UPF1, TAF15, SRSF1, EIF4A3, U2AF2, PTBP1

Column: srep38397-s2.xls-Sheet1-Unnamed_1
Caption: Supplementary Dataset
Genes (1778): SULT2B1, ATP9B, APEH, AATF, NOP56, ARPP19, SMDT1, CENPW, LGALS1, ERI3, RER1, RPSA, RPS7, CLYBL, TSPAN8, CKS2, RBPMS, CLTB, UBAC1, MNX1, ENY2, DPH6, ELOB, LYRM4, NOL4L, MRPL52, BCL2L12, CLINT1, SLU7, RPL23A, STYXL1, TOP2B, KIF2C, DGKZ, NUP54, ATPAF2, PRIMPOL, NT5DC2, RGS10, TNNI3, NDUFS6, ERBB3, DCTN2, MRPL18, RPS6, EIF2AK1, CENPN, CCT4, ADAM15, BZW2, GMPPA, PTRHD1, PIGF, PRDX1, ACTB, UTP14A, DHRS7, MRPL34, FUOM, ANP32A, RPL22L1, TCERG1, ISG15, RBP2, KRT7, HSD17B4, SAP30L, PKN1, MYL6B, PTS, SMPD4, FSCN1, PFKL, IARS2, RPS19, MYO5B, KIAA1143, FIS1, STUB1, VIRMA, AAGAB, MED30, BUD31, GNAS, NDUFA11, SDHB, ADIRF, UBE2D2, SYNJ2BP-COX16, NKAPD1, ASNS, ALDOA, RMI2, MESP1, POLR2G, IFITM2, MRPL54, PAIP2, GART, SEC16A, EDC4, PREB, STXBP6, CHMP4A, HMBS, MRPL51, HSPH1, KXD1, SSNA1, EXOSC1, COG4, CHURC1-FNTB, AK2, UBL5, PCID2, ANAPC15, SSR3, SSH3, VRK3, CCNI, GRSF1, KRTCAP2, KLC4, UQCRB, LSM3, PDCD2, HNMT, TOMM22, SNRPD1, PLAAT3, EIF4EBP3, NIP7, TRAP1, NUDT1, SMCO4, SERF1A, SUMO2, ARL6IP4, MRPL58, MRPL53, SON, HEBP2, POLR2I, SIRT6, NDUFAF4, MDK, ZNG1F, MTFP1, PCBD1, DYNC1H1, RGS12, SNRPF, RCN1, AP1G2, SPAG5, POLR2H, CHAMP1, COMMD1, MICOS13, PSMA2, CCT3, CSNK2B, MKNK2, RPS17, GABARAP, DTNBP1, SMARCA4, SSBP3, DNAJC4, FKBP10, SRM, RPL27A, NMB, NIT2, TTLL4, NCAPD2, RPL28, HNRNPL, ELP5, MT1G, WASHC3, LSM7, MGME1, GAPVD1, NTMT1, BOLA2B, TROAP, CTNNBL1, RPA3, TBC1D15, LGALS4, ABCB1, PXMP2, SF3B1, ATP5IF1, PAICS, TSG101, PHF14, HNRNPA1L3, STIP1, GEMIN2, MTCH2, CPNE1, CYSTM1, PRKCI, MRPS18C, SEC13, PSMB5, GUCA2A, UCK1, RNF167, KLHDC3, PFKP, TIMM50, AP2A2, CTSD, PIH1D1, RPS16, MDH1, MAP2K2, SMIM22, MALSU1, PSMG4, SLTM, KLHL18, EIF3H, NAE1, BRK1, ZNF280D, TRIR, TBCCD1, NDUFB1, UPF2, PRMT5, UBE2C, TIMM8B, SRSF2, FAAP20, RPL32, MSRB2, POLD1, TPM1, NTAN1, DLG1, CYCS, SAFB, RPS3A, TMEM161A, CD63, CARS1, ATP6V1H, PLEKHJ1, PFDN2, PITPNM3, YBX3, STARD7, CCT2, NAP1L1, USE1, TLE5, CCNB1, NRDC, PTGES2, FKBP11, NAA10, NPM1, EEF1D, RPL26, PAFAH1B3, UNC45A, HDAC2, HIKESHI, RPLP0, RPL23, CLPTM1L, LY6E, PSMA7, GPX4, CYB5R3, HRAS, PHPT1, ACOT8, CDC20, C18orf21, TMEM126A, MAD2L1, DBI, AURKA, AK1, MRPL21, SRSF5, ATP5MC2, POLR1D, PTGR1, PFDN4, ECSIT, ALAS1, LTAP1, ACSF2, ATP5MJ, MYL12B, TSPO, SEC61A1, PSMD2, ECPAS, SREK1IP1, RPL24, TRAK2, CTTN, SYMPK, C19orf25, ATP5MK, MRPL49, KLK8, SOD1, TCF12, ZNF706, EIF3M, ATP5F1E, IMMP1L, BAX, NCOR1, SRSF11, PRDX5, YPEL3, OVCA2, RPL8, CINP, QNG1, NOLC1, KIF1C, FUT8, GCHFR, DMAC2L, STMN1, NGDN, UBE2D3, CTNNBIP1, RBM4, ACTL6A, PSMA4, TUFM, CHCHD10, TRNAU1AP, CCDC167, COMMD3, SNRPD3, TFDP1, MTLN, YARS2, RNF125, MRPS14, MRPS33, NDUFB2, SLC39A4, TMEM219, FAM177A1, ISG20, RPL21, NDUFB6, RNASEK, C19orf33, BAP1, RPF2, PRELID1, SCAND1, PRPF19, TMEM250, TSLIG1, RBX1, DBNDD2, OST4, ATIC, GIPC1, EHBP1L1, SDHA, ICA1, COPZ1, CCAR1, IFI27L1, MZT2B, PSMB10, TARS1, RPS14, YDJC, HSPB1, ISOC2, ERGIC3, TMA7, MRPL38, PSME2, UQCRC1, KIF9, GSTO2, TSTD1, DDX50, CCT6A, ERP29, ITGB4, TAF1D, TMEM106C, PCGF5, HNRNPA3, NDUFA2, SUGT1, MIB2, TOMM6, NEDD8, NUP85, RNF40, COA4, LYAR, SEC62, SNU13, TSGA10, YARS1, SRRT, C1orf122, PLGRKT, LIMA1, MVK, RAN, SPINK4, SLC25A3, EEF2, SHKBP1, RPS12, RIDA, PCBP2, RNASEH2C, FARSA, BRI3, RPP30, NOMO1, KLF13, COA1, DNTTIP1, FAU, SART1, CAMLG, DYNLL1, ARFIP2, TAF12, CRLS1, APP, FDX2, CHCHD2, UBR4, EIF3F, RPL18, ALDH2, RPS27, NUDT5, RPL5, ZFAND2A, RMC1, TREX1, CACNA2D4, ZBTB48, TIMM9, KTN1, GMPR2, UBA2, CHTF8, SRP68, PPP1R14D, COX8A, CAPNS1, SNF8, CMSS1, MTCP1, RPS27L, RPS24, WDR90, CHEK2, DPP7, TMEM14B, ARFGAP2, EIF6, CPSF6, RPL7, RSL24D1, CAPG, ATP6V1E1, PGAP6, S100A11, FLAD1, SRRM2, SHARPIN, VAMP8, TMEM53, VPS13A, MRNIP, UQCC1, ALG3, TEX30, C5orf63, PTBP1, DHRS12, THOP1, SNORC, BAG1, HMGA1, TMEM167A, COA6, HNRNPA1L2, SCP2, TRPT1, PITRM1, FBRSL1, ARF5, POLR2J2, SH3BGRL3, FIBCD1, HLA-DQB1, DLD, CHLSN, EEF1A1, ARL16, PRR13, ETV2, RAB11A, MRPL15, PPP1CC, CST1, NAA20, NAPA, COPS7B, VPS28, NDUFS8, SLIRP, ANAPC11, NDUFS5, EXOSC8, TAF9, RPL37, TPD52L1, FBXO7, MKKS, AKR7A2, DPF2, HAAO, SLC2A4RG, PAM16, CCNH, UMPS, EPS8L2, RPL35, RAB25, MUTYH, NEK9, CHCHD7, EIF4E2, SEC61B, SLC35B1, PPP1R14B, RACK1, UQCR11, IFT20, CNDP2, ATP5F1D, ALDOB, TAF15, CTNNAL1, FASTK, SSBP1, PRSS3, NOL11, GTF3C5, ACIN1, GPR15LG, SDCBP, PHB1, PSENEN, KRTCAP3, COQ2, PPP1R35, CCNG1, PSKH1, CARD19, EIF4A2, SMIM7, CLTC, SIKE1, DECR1, EIF3K, DESI1, UBAC2, PTPA, BCKDHA, AP3B1, FERMT1, PSMC4, GGCT, NDUFB4, SDHD, HSPA4, SNX3, RPS2, PPIAL4G, DAP3, VDAC2, SKP1, ITGAE, TMEM208, CDK5RAP3, HDAC3, ARPC2, SNRPD2, TSC2, GMDS, UTP11, WDR83OS, AP1M2, QPRT, PRKDC, INO80E, SEC23B, ARLN, KARS1, QTRT1, C15orf40, TPRN, RPS11, MPC2, ZNF511, TIMMDC1, MCUR1, UQCC2, RPSA2, LLGL2, CHURC1, PCGF1, HAX1, ARFGEF1, TXNL4A, S100P, PIGP, PHGR1, DDB1, METTL1, SAE1, UBA52, ISY1, SLC27A5, H2AZ1, RPS21, CSK, ARCN1, TBCA, EMC9, SNRPB, UQCRQ, LSM2, SRSF7, PARK7, S100A9, SIGIRR, RPL39, UACA, COMMD4, RPL10A, DDX54, MT1E, AKR1A1, ALG14, CDC34, XRN2, TRAPPC1, H2AZ2, MIF, PDHX, DERA, TXN, SMIM24, CASP6, KANK1, GNG5, GNPDA1, FLYWCH2, METTL17, ADSL, RPL19, BABAM1, TFDP2, IMP4, DROSHA, SH3YL1, ARHGAP4, ARF4, CAD, ATP5F1B, PSMG2, ATP5F1C, LUC7L, SRP14, PABPC1, MRPL36, ATP1A1, RAB3IP, REXO2, RPS6KA1, TMEM258, NUDT14, SRI, RNF181, STX10, WDR18, ADD1, EFCAB11, POLR2J3, CUX1, TIMM13, SERF2, CDK4, CHD4, FAF1, ARL2, MGST2, MRRF, EEF1B2, NET1, F12, PAXX, CNOT1, TRAF3IP2, PCBP4, USH1C, CHCHD5, ILF2, CKLF, HSD17B11, CLCC1, PIN4, PITHD1, SUB1, NUBP2, NUP205, FUNDC2, LAMTOR5, NFU1, LTBP4, NAPRT, ZNF317, ITPA, DUSP23, DDAH2, NBR1, RPL36, MRPS15, PDCD10, IDH3B, PTK2, CPSF1, CMC4, EGLN2, RNF10, SERPINB6, ASPSCR1, RPL35A, CLPP, TMEM134, PLEK2, MXI1, MPV17, AIFM1, SLC35D2, MAGOH, NR1I3, LMNA, TMEM259, LRP5, ARMC6, RPL10, MRPL48, ETFA, SAT1, NDUFS7, RPL17, TNIP1, RPS20, GPX2, UFC1, ANTKMT, RAB13, DNPEP, LYPLA2, SLC25A6, H2AC25, RPL11, COX16, CCT8, FLNB, NDUFB3, RPL9, RPL22, RPL15, EIF1, TPT1, LSM6, MACROD1, STMP1, ANAPC16, MRPL2, PDIA3, PSME3, NBN, RNASEH2B, COPS7A, RRM1, B2M, HINT1, CHMP1A, CDK8, DCTN1, TM7SF2, PRKD2, ARPC1A, PPDPF, IAH1, EEF1G, THOC6, RHOC, HBA1, METTL23, PSMD9, ZNF33A, DDX24, EIF3L, RAC1, RABL6, ABCE1, XRCC6, RPL26L1, NME1-NME2, ACSS2, CSDE1, AKR1C3, GPX1, TMED3, UBE2J2, NDUFAF5, NSA2, DIABLO, KANSL2, KLC1, IFT172, CIAO2A, POLR2F, NDRG3, TEX264, TMEM126B, HMOX2, GNB2, RBM17, PKM, TSPAN3, MTHFD1, CDADC1, C12orf57, UQCC3, INTS6, RPL27, LCMT1, NME4, UFM1, MECR, ADIPOR1, NDUFA9, DHX15, BTF3, FBL, MED21, TMSB4X, S100A13, NOP53, NHP2, IMMT, DUS1L, IFT27, EEF1E1, CCL5, NHERF1, ACD, DMKN, IFITM3, TRAPPC5, TMEM256, MRPL30, CEP57, APRT, XPO6, RPLP1, MTIF3, GPS2, GPR108, UBXN1, PRPF8, RPS13, COMMD6, COX14, CARHSP1, MYO18A, DHPS, PPIA, ZNG1E, COPRS, ALKBH5, NOPCHAP1, COQ7, PLAU, MED25, CISD3, HDDC2, ADISSP, DGUOK, GOLT1A, ZMYM2, RPL6, C1orf21, DARS1, CDKN3, COPS4, PEMT, MRPS35, IL32, TZMP1, EXOC7, EDF1, MYL6, LRRC75A, RIIAD1, HM13, FABP5, TMUB1, SEC11A, DGAT1, PPP1CA, SERBP1, TCP1, NDUFA12, MRPS11, TLE6, ZNHIT1, MND1, FKBP2, EIF2A, WDR5, TBL3, OXLD1, ZC3H13, SERTAD3, ACOT13, ATG4B, DPM2, S100A6, HSDL2, HSPA8, CCNQ, CNBP, NDUFB5, SAP18, COA8, NUDT2, ARFRP1, TUBA1B, NACA, FBP1, IDH1, MRPL11, RBM34, UBXN6, PSPC1, DCXR, SAT2, PPP2R1A, THYN1, ESCO1, NDUFAF2, CMC1, UQCR10, ARRB2, CCZ1B, PRDX6, ODC1, PPP2CB, EBPL, CNOT7, MDH2, STK39, NUP88, S100A10, TEN1, CCS, TECR, EIF3E, RPL17-C18orf32, CDK16, MRPL9, MCM7, DGCR6L, HAUS4, RPL36AL, HCFC1R1, UQCRH, PSPH, PPP4C, RECQL4, STX8, MAF1, PSMD6, CITED1, STARD10, BRD7, CPNE2, CUL3, PCCB, SUPV3L1, PPHLN1, MYCBP, PET100, CLK1, EXOSC7, DCTN3, VRK1, PUF60, PPME1, NCLN, DYNLRB1, CCNB2, TRIM7, UBR5, RWDD1, FAM174C, SH3GLB2, CYRIB, RPP14, EIF4EBP1, NMT1, DNTTIP2, HSPA4L, CRIP1, IMMP2L, KLK1, EIF4G2, IFT52, CS, HNRNPA1, NUDT21, TSSC4, DHX9, MT2A, IRF3, TRMT112, NMRAL1, PCLAF, POLR2K, COTL1, KGD4, SNAPC5, MCTS1, YWHAE, TPPP3, IDH3G, ACAA1, NFE2L2, RPL7A, RAB40B, PIBF1, ATP5PD, BLCAP, NDRG1, SERGEF, GANAB, MYL12A, OLA1, SF3B6, SPOP, CLU, ACAT1, TTC1, TIMP1, PATJ, NFS1, EMC2, RPL14, REX1BD, POR, COMMD7, RNF7, SMIM20, TMEM14C, SMUG1, CUTA, ZC3H15, EWSR1, FXR1, PUM3, TMEM54, ATP1B3, COL9A3, FBH1, LDHA, NPM3, TRIM28, THOC3, RPL3, DCTPP1, PTP4A2, GTF3C6, NME1, ATP5MG, SNX5, MRPL55, MRPS17, NUSAP1, ATP6V0E1, RPS10, RPS28, MIX23, LAMTOR1, ACO1, TAF10, EIF3G, VAC14, ERH, NPRL2, SHLD1, PIEZO1, NDUFA13, MRPL42, PHF19, PYCARD, UQCC6, METTL26, SSR2, GGH, NTAQ1, TARBP2, ERCC1, SLC52A2, SERP1, SNRPA1, WDR83, PSMA1, TGIF1, S100A4, SELENOH, RPS4X, NSMCE1, TMEM141, TCOF1, ZDHHC4, RPS19BP1, PPIL3, TOMM20, TPR, SLC25A26, ANXA4, MPPE1, LSM1, MEA1, SARNP, CCNY, AP2S1, MRPL17, PHF5A, PPP2R5C, DPM3, SNRPC, MGST1, MTREX, DRG2, IFI27L2, PCK2, ANAPC5, FUS, CAMTA1, NDUFV2, ZNF581, AMD1, SULT1C2, ATP5MC1, DRAP1, MTIF2, CRB3, AURKAIP1, BAG6, ELOC, HPF1, HYKK, SMIM19, RPS15A, NDUFA1, PLD3, COA5, ILF3, ETHE1, NARF, SNRPE, CLIC1, RPS8, C19orf53, SHMT2, RPS5, POLE4, SEC61G, EIF5A, PRR7, COPS6, HYPK, AHSA1, NUCB1, ITGB3BP, SUCLG2, UBE2B, MRPL22, BAD, CARS2, WWP1, NDUFA3, GAK, SUPT4H1, PARL, COPS3, SCAP, MZT2A, NEDD4L, ASS1, NUP214, C11orf24, RBMX, NECAB3, WDR54, SARS2, SAMD4B, UXT, YWHAQ, COPS9, DEF8, UBALD1, HBA2, SCFD1, LEF1, ACP1, TP53, FGFR4, LRPPRC, SNW1, PSMD13, TESC, DUT, TLN1, H3-3B, HNRNPM, SENP3, XPO1, MICOS10, CFDP1, BOLA3, NOL3, EIF2B4, ABHD11, ACSL1, ZFP62, SINHCAF, FDFT1, NPC2, SCNM1, ZFAND1, PTTG1, PABPC4, EIF4E, RAD23A, DNAJC17, MTA2, NDUFS3, MT1H, ATOX1, RNASET2, SNRNP200, SKA2, HDGF, RSU1, PFDN1, CHMP3, TRAPPC2L, TCEA1, ATP5MF, SSH2, TUBB4A, MFF, FANCI, METRN, HIBADH, SLC25A1, TMEM62, FCGRT, PTMS, NOP10, TPI1, TUBA1A, INTS13, PSMD1, NDUFV1, RPL34, HSPE1, POLD2, FDPS, POLR3K, ATRAID, GSKIP, CCDC85B, LYRM1, PDCD5, MLX, NUP93, MIPEP, COX6C, PPP1R7, GRN, NAA38, GUCD1, MAL2, DDIT3, ISCU, NDUFA7, ERVK3-1, UROS, LTBR, RNF4, IFT25, SUMO1, CA11, IFITM1, SNX17, PFDN6, PTOV1, LAMTOR4, SURF2, SULT1A4, SWI5, HIGD2A, LETMD1, TXN2, RNASE1, CIBAR1, JPT1, RPS26, PPA2, BOLA2, ZFAND2B, S100A16, SKIC8, ARPC1B, CIRBP, EIF4A3, UCK2, DNAJC19, UTP6, DENND2B, COX17, FAM216A, NTHL1, LRATD2, ECI1, ZCCHC9, UBE2F, SMOX, CCDC57, CDC26, VMA21, MAPKAP1, HNRNPH1, SPIDR, TIMM23, JTB, LARP7, RPS9, SSR4, ATG10, DDX47, NUP37, OSBPL2, QRICH1, ANXA11, MYO1E, ANKRD10, CDK2AP1, BBIP1, SLC25A39, IARS1, TTC27, UGP2, TPRKB, COX5A, COX5B, TATDN1, TBCB, MSI2, TIMM44, COQ9, MLST8, GSTO1, RP9, CAPN1, COXFA4, FASTKD1, NDUFS4, HSPA9, IGBP1, COASY, NDUFB11, POLR2L, CIAO2B, COX7A2L, IMPDH2, TOMM7, CDK5RAP1, GTF3A, STT3B, AURKB, STRADB, BLOC1S1, CDC123, CERCAM, TJP3, PRXL2B, YBX1, MMAB, CDK7, EIF4A1, PPP1CB, FBXO22, RPP21, NENF, COQ4, ATP5ME, UQCC4, KIZ, CCNB1IP1, CDK5RAP2, ARRDC1, HAGHL, CAPZB, EHBP1, CDK2AP2, COX7B, IPO5, CRACR2B, STXBP2, TMSB10, NT5C, SDHC, TMPRSS4, CKS1B, SYF2, MYBBP1A, ADH5, HNRNPC, CD82, EVPL, RBBP7, SH3D19, BBLN, TGFBI, RPS23, POLN, LAMTOR2, APEX1, BCL7C, HDLBP, TKT, EXOC4, NUCKS1, RPL36A, MRPL23, SNRPA, RBIS, HMGCL, MRPL13, PLEKHD1, DDX56, RPS15, ATP5F1A, GINS2, JOSD2, EPRS1, TOMM5, RTRAF, CYB5A, IER3IP1, HSBP1, GATD3, PFDN5, RPL12, KIAA1328, CFL1, MRPS25, ROMO1, STK25, NTRK3, CENPV, IFRD2, MRPS16, SDF2, TUBA1C, ATG9B, ATP5PO, COX20, YWHAZ, PSMD4, MACROH2A1, ANXA5, PLK1, NOC4L, PSMF1, RPS18, CLN3, MRPL47, TAX1BP1, MAP3K11, COP1, DCTN6, SNRNP25, MCCC1, COX6B1, ITGB1BP1, NONO, GLRX, SERF1B, FAIM2, OAZ1, RAE1, GSDMD, CLNS1A, RBBP4, CENPH, TOP2A, RPL38, HYI, RAB4A, TUBD1, STRAP, FTL, TRIM47, IDNK, ZNF524, MGAT4B, CDK10, ALKBH7, MTFMT, RPL29, TOMM40, MRPS28, TRAPPC12, POLR2J, VCP, LSM4, HEXB, ASB13, CALR, METTL5, CORO1B, PEDS1, MYG1, MTHFD1L, MCRIP2, MAD1L1, TIMM10, DPH3, MAP2K7, MAPK3, GTF2A2, DNLZ, SMIM30, MUC12, RABEPK, PAPOLA, C2CD3, ZNF585A, CCT7, DIAPH1, THOC7, KDM1A, WBP1, OCIAD2, MIEN1, RABGGTB, CMC2, RPS27A, VTI1B, COX4I1, LGALS7B, KEAP1, CIB2, SF3B2, DYNLT1, MRPS24, RPL41, WDR1, COMTD1, ENO3, IQGAP1, RPS3, RNF157, POLD4, UQCC5, CAPRIN1, DDX49, SS18L2, MRPS12, NFKBIB, MORF4L1, AP3S1, SPG21, ANKRD9, MRPL1, RIMS2, RFXANK, BSCL2, EPB41L2, EIF3C, FANCL, ACADVL, NT5C3A, CORO1A, DENND1A, RPS25, EIF4G1, RALB, RPL13, BET1, VASP, C12orf75, TMEM18, SVBP, MT1X, CCDC124, ADPGK, CALM2, POMP, LSM5, BFAR, ATG101, SNX12, GSTP1, NDUFB10, LAGE3, CAPN2, PDZD11, ARHGEF16, MYO1B, SND1, RPL31, TXNDC17, PNPT1, ANP32B, PRAP1, COX7C, NDUFAB1, RPL4, ANKRD37, EFTUD2, FMC1-LUC7L2, HADHB, KRT8, AKT2, MCRS1, PABPN1, UBE2V1, GNG10, MRPL3, ACSF3, FOXA2, SMAGP, PNRC2, TMEM222, MRPL37, TUBGCP2, NICOL1, LDHB, CTCF, SEMA6B, SMIM26, GUK1, ELAC2, CASP4, CFAP68, DNAJC15, ATP5PB, P4HB, DPEP1, PPIL1, POT1, NME2, NDUFAF3, EBNA1BP2, SUPT16H, CCDC91, ATP6V1F, QTGAL, PSMA3, THAP4, AMZ2, TRAPPC6A, SULT1A3, GPN1, SELENOW, TMEM160, ESRP1, FTH1, EIF3D, SLC1A5, GAPDH, CTNNA1, SAC3D1, GTF2IRD2, ATP5PF, S100A14, TXNDC12, NELFCD, ATP6V0B, HSBP1L1, RPL13A, NUDT8, MORN2, RPS29, PSME3IP1, UBL7, AP2M1, ZFAND6, DISP2, PPP1R1B, IFI27, CALML4, BACC1, BANF1, RANGRF, NDUFAF8, C1orf53, FKBP8, RSL1D1, PGLS, PSMC5, PQBP1, COQ8A, MRPL12, NDUFC1, COX7A2, DNMT1, SNRPG, BCL2L15, TMEM238, MACF1, GADD45GIP1, MRPL33, GZMB, BIRC5, CCDC59, ZCRB1, COPE, C1QBP, TMBIM4, ZP3, EMC6, RPL30, IRAK1, RPL18A, RPL37A, GFER, SHC1, CEBPZ, AGR3, TPRG1L, CDKN2A, PRKAG1, RPLP2
